Paper: PMC12643480
Gene lists read by software from the paper's tables and supplementary files (Rummagene). Names were converted to human gene symbols, whatever the organism studied; row order is not kept.

Column: vlaf045_supplementary_data.pdf-0-Target
Genes (7): TNFRSF9 TNFRSF4 CD8A CD4 CCR7 IL10 CD69
